Paper: PMC11143326
Source: Rummagene, which extracts columns of genes from supplementary tables. Genes are given as human symbols even where the study used another organism, and not in the table's order.

Column: 41467_2024_48885_MOESM6_ESM.xlsx-Figure_3h-Unnamed_0
Genes (11): CLOCK, MAFB, MAFG, MAFK, MITF, NR1I3, RARG, RORA, SMAD4, TFE3, TGIF1

Column: 41467_2024_48885_MOESM6_ESM.xlsx-Figure_3j-Unnamed_0
Genes (11): CEBPB, ELF3, ETS2, IRF3, PITX1, RBPJ, REL, RUNX1, RUNX2, STAT3, ZFP42
